Paper: PMC9751904
Source: Rummagene, which extracts columns of genes from supplementary tables. Genes are given as human symbols even where the study used another organism, and not in the table's order.

Column: fendo-13-1061317.nxml--Gene
Genes (10): HTR7 MAOB SLC29A4 HTR2B MAOA HTR1D TPH1 HTR2A SLC6A4 TPH2
